Paper: PMC11116567 (part 2 of 2)
Source: Rummagene, which extracts columns of genes from supplementary tables. Genes are given as human symbols even where the study used another organism, and not in the table's order.

Column: Table_3.xlsx-DEGs_in_IG24-vs-IG96-Symbol
Genes (2254): ABCB11, ARHGAP5, TGDS, FAM199X, MSMB, BTNL8, MAP3K8, IL5RA, PTPDC1, ACSM3, CYP46A1, SEMA6D, PTGS2, AADACL4, MRPL50, SOX5, PBK, ATL1, SNRPD3, SEPTIN7, BCL11B, IL15, FBLN2, CFHR5, FXYD1, GPX8, CGAS, KNG1, JCAD, PDCD2L, CYP27A1, FA2H, MYL7, SLC16A2, GREM2, SPX, RDH12, ACVR1B, MYRF, TLR3, BCL6, PIGA, AGXT2, GPR84, NARS1, TLR5, PLXNC1, ATP7B, IQGAP2, EXOC5, SNRPE, BATF2, AOAH, SHMT1, PPIP5K2, MSI1, STAMBPL1, DPYSL3, SLC35F2, WSCD1, ADAMTS7, RERG, ADAM19, KIF9, RNF19B, ENTPD5, ANKRD28, HSD17B2, FLT4, UNC13D, OSBPL10, KBTBD3, CDIN1, MRPS30, CDH8, RGS16, CETP, AAGAB, PAPLN, CPEB2, SH3RF2, PANK3, PMAIP1, LAMA5, NOS2, DACH1, SPRYD3, MYPN, SERTAD4, ADGRG5, ARK2N, CCL3, MAK, TRIM15, TMSB15A, EOGT, CYP4F22, LETM1, DYNLT1, RNF24, ABCD2, THEMIS, EDARADD, IL12RB2, FBXW9, ENOPH1, CHST15, ADCY6, IGDCC4, SLC61A1, BYSL, ACSBG2, IL2RG, H1-2, MEGF9, ENTPD4, FAM180A, REXO2, MGAM, MLKL, VWA3B, CBR1, LRP4, SFR1, SACK1D, GRK5, EMILIN3, PPAT, DNAJC17, RBM17, EGR3, CLEC7A, C2CD5, IGF2BP3, ALDH8A1, RBBP8NL, ABCB1, CCR6, HDGFL3, PLD2, RIOK2, IL6, GPC1, ETAA1, PRRG1, PACSIN3, BMP5, WT1, SMAD3, FARSB, SURF6, KCNK5, CPED1, EPB41L3, ABHD15, MPZL2, FABP7, PLPPR3, SLC7A3, FARP1, TICAM2, MGST2, KCNG2, RELN, MAP1LC3C, PTCH1, PSME3, CENPP, TTC27, NEBL, LONRF3, DOLK, GREB1L, CEP112, RSPH9, FNBP1, SDS, ADCY7, SLC5A12, WNT5B, KIF4A, BCL2A1, AADAC, MSH3, SLCO4A1, SLC46A3, HHEX, COL5A2, MX1, REPS2, ENOSF1, EEPD1, SLC26A8, TMPRSS6, PARG, PGP, TRIM47, DIPK2B, KIF1A, SAMD9L, RNF144B, CCDC170, PDE8A, MOG, ARMC6, TOMM40, RORA, POLR1C, DSCC1, IGFBP1, NINJ1, LRRC58, SLC38A4, SARM1, IFI44, TSTD1, RXFP1, CHST4, DYRK2, TUBB2B, MCM10, HHIP, G6PC3, MBTD1, HPGD, TXNDC16, DUSP18, QPCT, VDAC1, BCL2L1, IQGAP3, UCP3, TMEM269, SAR1A, FGF3, IL10, CLEC16A, PPP2R2D, CYP24A1, MYO7A, BTN3A1, ZNHIT3, SSTR1, GKAP1, SLC22A2, ATP6V1D, DTNA, TMOD2, FZD7, PTPRE, DONSON, ZNF19, CFAP100, TEK, TMEM209, SLC2A6, SPOCD1, USP18, GNAI1, TBC1D8, NCAPG, ACSL1, PRR36, ZNF488, NFU1, TXK, LRRC4, ABTB3, ROBO1, SLC26A9, GRPEL2, CNKSR3, GRWD1, TRIM14, NTRK1, LYVE1, CYRIA, HEPHL1, FMO4, WDR1, MACROH2A2, LACC1, ZFP36, KLF11, STRIP2, VDR, ALG11, TMEM79, CKB, PALM2AKAP2, NR1I3, C1QTNF7, FGFR2, CDC7, DNAJA2, TRMU, HARS1, ALK, STXBP5L, FFAR4, GPX7, CTNNA2, MAP3K14, PARP14, RGS5, SLC25A29, FAM167A, UBE2N, CYREN, FSIP1, IPPK, SLC35G1, EPN3, GNL2, STARD4, TRAFD1, NFKB1, RUVBL1, ILF2, ENTPD2, RIPK1, PUDP, BRCA2, PGS1, MAT1A, FAAH2, NUDCD1, EXOSC7, RAB27B, ZDHHC3, MYO10, CD226, RPRM, ABHD16A, TOP2A, HTRA1, FSBP, AOC3, CYP7B1, MAFF, ARRB1, ATP13A4, NIN, PRKAR1B, BOK, KLHL3, DZIP1L, ETV7, SLC1A5, SHISA3, VIPR2, ZFHX3, GRM8, NRDC, RIGI, GORAB, EHMT1, TMT1A, GLB1L2, CENPI, NOB1, GPR141, PRIM1, MAFG, GLIPR2, GEM, RBBP8, WEE1, BAK1, GADD45A, IFRD1, KIAA1217, CRACDL, PKNOX1, CACNB2, RNF4, ACMSD, LGALS2, ARL4A, NKAIN3, HTR2B, PDZK1, DIAPH3, C3orf52, KLF5, HABP2, TRPV4, FSCN1, WASF2, SLC6A4, PARVG, PFKFB3, TMEM165, MEX3A, LPIN2, RABGEF1, PIK3IP1, GJB6, SMKR1, RNF130, GCNT3, FABP4, GDPD5, PCBD1, LAMA4, LARGE2, ZNF347, REN, LPL, CAPN1, DSC1, PIK3R4, ANKRD50, MMRN1, RFWD3, BSPRY, STIMATE, CA6, TNFAIP6, CDC26, NUDT13, KLF8, TMIGD1, ITPRID2, SLC15A4, RMP64, PLSCR3, SNX33, EHD1, DRC5, DMBT1, TIFA, IL22, THNSL2, RCAN1, MSC, TNFSF14, EPHB2, RRP7A, DNAH6, CCDC59, MAP1B, SGCD, CD1D, IGLL5, C2orf69, HMMR, KL, SKI, MATK, SNX24, RBM45, ACOT12, SNRPB, RALGAPA2, CHAF1B, ITGB3, SEMA4B, HIGD1A, NKD1, ITGA5, MB21D2, VRTN, FLT1, PLCE1, TRMT10A, PTP4A3, VIL1, PTGER3, CEP57L1, BBOF1, DSG2, TGFBR3, PLEKHG2, NID1, DTX3L, BCO1, CENPH, CCDC93, ATP6V1E1, CARD8, PTGR3, TNFRSF21, MGAT1, ANLN, MIPOL1, FOXP1, LEF1, ASAP1, ZNF532, KIFC3, TRIB3, MAL2, C3, CACNA1D, CSF1, POLR1B, POLR2H, IRF6, P2RY8, PPP1R1A, IL16, ARHGEF10, GCAT, CREB3L2, NAAA, TSPAN12, E2F5, TKFC, MCL1, ATAD5, RUNX1, PCDH12, SLC9A2, ABHD13, TAGLN3, TLR4, SLC25A6, CD109, EMCN, PTK2, EYA2, COL15A1, SURF4, METTL24, AGO3, GATAD2A, ACSL5, SGIP1, APELA, APBB1IP, EFTUD2, BCAT1, NEXN, SLC44A3, SYNE2, ADCY10, CRYBG3, TXNRD3, MANF, TMEM33, NPEPL1, ODC1, CCDC80, FBXO39, KANK1, NOD1, NFIA, EPPK1, FNDC9, PTPRU, SRPX, TOP1, COL27A1, SIDT1, APOL6, DVL3, STC2, BLTP3B, SIGMAR1, PLAT, OTOGL, NTN1, MELTF, TTC22, CCDC69, EIF2S2, AGR2, RGS8, PLCB4, RNF123, OTUD3, TAOK3, DDX60, SLC22A5, AMMECR1L, MBD2, CCNL1, PIK3C2B, S100Z, CPVL, ITPK1, TRIM44, SLC23A1, NOVA1, ADAR, ICAM3, PSMD7, DTWD1, RAF1, CTPS2, SAMD1, P2RY12, CENPE, NUAK1, NPY1R, RAPGEF4, GMDS, SOCS3, PM20D1, CD5, RPS19BP1, NPFFR2, RBPMS, TNIP2, CPNE8, GADD45G, PLEKHO1, ZZEF1, PRLH, ZBED4, B4GALT5, KLF12, DAPK3, PCSK7, FREM1, STK32C, ETS1, STARD5, H1-3, ARL14, FAM50A, FST, PLXNA4, EXO1, DDX5, AIFM3, HMCN1, PLCL2, ENPP3, IFITM3, TRAPPC6B, OXCT1, ADRA2B, SLC68A1, CPS1, GCNA, MYO1H, GDPD1, PDGFRA, CCL5, CABLES1, CAPN14, NRP1, CCT5, TRAF5, SERTAD1, WNK2, AFF2, F2RL3, SAA1, ATP2A2, NTRK3, CRLF2, FAT4, FRMD3, ZBTB25, XBP1, ALDH16A1, RBP5, ZNF827, CD83, CCT2, UBXN2A, INPP5D, IGL, PAMR1, MRTO4, PGAP4, NHP2, EPCAM, PLCH1, CYLD, KYNU, TASP1, SPAM1, CES2, FCN2, GREM1, DBF4, GET3, SUPT3H, MDGA1, UGGT2, MAN1C1, DGKD, RTKN2, ID4, JPH3, DSG4, ROR1, BTN1A1, RRP1B, LARGE1, CLN8, NMNAT1, MEDAG, SDF2L1, RAB10, NEURL3, SFMBT1, SHISAL1, TBL1XR1, KCTD7, NFKBIZ, SLC2A5, TRAIP, LHFPL6, GFM2, TAGAP, ITPKB, GINM1, NCOA2, OTULINL, ATAD2, PLN, ALCAM, KDM1B, HSD11B1, PUS3, LRRC8A, UTP15, CNPY3, CNTFR, COLEC10, CIRBP, SEC61B, EMP1, SLC1A1, RSPO1, DAB2, CYFIP2, XIRP2, FBXO16, WDR43, POGLUT2, CASP7, HSD3B7, DOLPP1, LRRC19, DNAH9, SERPINE2, CEPT1, PFKFB2, IARS1, VSIG10, MAML3, ACAD11, SLC37A1, EIF4E, ZHX3, AMY2A, CLDN12, TBC1D9, IL4R, SRGN, HAO1, DOCK3, SMYD2, FAM217A, EEIG2, RUBCNL, PTPRO, ENO4, GBF1, HSPA4L, NOM1, SOCS2, KARS1, LAMA3, HPN, THUMPD3, GSKIP, ST6GALNAC6, COL9A3, NDST3, MAPKAPK3, DOCK2, NR2F2, XPC, ACKR1, TTK, MOV10, BAZ2A, FGD2, TERB2, KLK13, WDR36, RHPN2, GOLGA4, TGM3, PREPL, RBP4, RHOA, TRAF2, KDF1, ZBED8L, LIMA1, PAQR9, TUBB6, CYP39A1, WDR62, FRAS1, PFKM, CRABP2, UGCG, JAK1, PARPBP, KCNMB2, C3orf85, ZGPAT, UBE2D2, KCTD21, FOXO3, ATP10D, COX15, WNT9A, PRUNE1, ZNHIT6, HIC1, PPIL2, CRYZ, IGF2, TSKU, CFAP70, ISG20L2, FGL1, ST6GALNAC3, GRAMD4, EIF6, CCSER2, FAT3, DCHS2, NGFR, LRIG3, PDE6C, NABP1, CYP27B1, TFPI2, GAL3ST4, KIF20A, MYO16, HAO2, RGMA, PTBP1, CENPN, NXPE3, ZFP36L1, TMEM88, WDR12, ARID3B, GTF3C1, DDX28, ABCB9, DENND4A, ASB1, ALPL, HOMER2, TBPL1, ARF4, PTPRB, SETBP1, FRY, MANSC1, CYGB, SLC33A2, BAHD1, MMP27, IL6ST, TMEM268, HSPA4, CNGB1, CAPS2, RPH3AL, YTHDC2, NFE2L1, ENTPD1, KLHL38, FICD, SOAT1, DRP2, PSAT1, TDRD5, LTAP1, MASTL, TNIP3, ANGPT4, SLC19A3, IFIT1, RPL7L1, SERGEF, UBE2Z, FAP, MRC1, STAT1, WARS1, NIPAL4, PPFIBP2, CDKN1C, PLA2G10, TEAD1, ZNF251, G3BP1, CRLF1, SERPINE1, RAP1GAP2, PRKAB1, P2RY14, GTSE1, PLAAT3, RAN, WIPF3, SELE, MEOX2, AK6, POLR2K, FDX1, TM4SF5, ITK, CDH13, SLC1A2, JMJD4, GBP1, ARHGEF17, CCT4, RAPGEF2, CDK2, DACT1, BANK1, PXK, SMNDC1, XKR5, PPP2R2C, NR1H4, SLC25A48, FOS, ADGRG3, PLD4, THSD1, SEL1L3, HYAL4, PCDH9, BOC, AUTS2, DNMT3B, POLE3, UBASH3A, GADD45B, GOLPH3L, A2M, IP6K2, CDC42EP3, MPEG1, CLEC12A, HAS3, VCAM1, ANKRD9, IL31RA, BEST1, AKR1C3, CCDC106, ENG, CENPO, EIF3B, SHANK2, ARSJ, SEC16B, AMDHD1, FBXO5, NAA30, SYNJ2BP, F13A1, HVCN1, SAMD12, BTC, QSOX1, SDHAF1, PTGER1, GOPC, MKRN2OS, CFAP276, ATOSA, DEPTOR, IKBKE, RAB11FIP4, CHODL, AFDN, LRIG1, WWTR1, HERPUD2, ECI2, MAP1S, PCMTD1, NAGLU, PPARG, MAGI2, GASK1A, RASD2, SMCO3, IGFLR1, HEG1, CFC1, MN1, TMEM86A, ALDH1A2, CD200, RC3H1, TP53INP1, CDK18, TRIM2, ASNS, SLC38A12, PRKAA2, SOCS1, TSPAN7, MARK1, MRPS18A, FAM124B, CMPK2, NAA25, SLC1A4, FBXW2, ACBD3, FYTTD1, SOX6, ARHGEF38, FIGNL2, DHX30, SPOCK2, CCL2, PELO, HACE1, STING1, OLFM4, CEP55, TTC32, FADD, UFSP2, ZBTB18, APOA1, NSUN7, HID1, BEAN1, ATR, CCDC30, IQCJ-SCHIP1, TIGD1, PPM1J, FAM111A, MR1, IRAK2, IGFBP2, ATF4, CBFB, GNG12, DHX37, CHAC2, OLFML2A, CILP2, LOXL2, DENND2A, QTMAN, SUSD4, AMPD2, CROT, ITIH3, CCNE2, ARHGEF2, PLIN3, TBC1D5, MMAA, PITPNM3, CEP70, VMP1, LTBP2, HELQ, GPR152, AFG1L, FUCA2, ERC2, SBNO2, ST6GALNAC2, ATL2, TTR, DIAPH1, C6orf118, ENTPD8, PRKCD, RLN3, FBXO6, SLC7A5, RFTN2, EGR1, STK17B, DRC2, CPT1A, RNF39, UBE2L3, STAB2, RALYL, SYCP2, ZNF521, SLC13A5, FAM217B, ABCG2, UTP14A, PCYOX1, CCR5, FANCD2, HK2, CSF2RA, GRAMD2B, MAP1LC3B, WNT4, INPP4A, MAOB, PDCD11, HLCS, ARHGAP33, UBE2A, IFIH1, ADH1A, NR4A2, GARS1, SCAND3, LRRC1, PRRG4, TARS1, UGT1A1, IL22RA2, SNTB1, RIPK2, MCRIP1, WDR77, CREB3L1, CDH10, WDR74, RABGGTB, SST, DDHD1, SLC8A1, MYBPH, TMEM17, SFRP1, TNS1, TNF, KLHDC3, COA1, TELO2, SAP30BP, CASP10, MCM3, DHX36, LEAP2, TGM1, IDO2, SLC12A2, HOXB4, GYS2, CCT7, CCDC171, HOXA4, BBS10, ETF1, ARSK, MLLT3, MOGAT3, GPR160, NOL7, SERPINA3, TMEM161B, FAM107A, SH2B3, ME1, CLEC3B, GCN1, ZP1, CMTM8, LILRA6, CCNF, NLRC5, CALR, GPR45, LRATD2, CENPC, MCAT, ADAMTS6, ITGA6, PDZRN4, PAWR, TMPRSS2, BTG3, ARG1, MANEAL, LTB4R, ATAD1, FASTKD5, SNAP29, SIGLEC1, PYCR2, RAB30, NDE1, TPX2, PDE3A, SRGAP2, PISD, GCLC, HELB, IL18RAP, PRR35, COLEC12, RADX, MYRIP, TMEM237, MRPS18C, ORC1, SEC22C, TPST1, EPHA6, BHLHA15, TRIM13, ZNF7, KCNS1, USP38, TRMT5, XRCC4, ART5, BRCA1, PLK3, SYCP1, PSMD3, IFNG, MAD2L1, ABCC3, SLC9A7, FASTKD2, ZBP1, PRICKLE1, CYP1B1, SYCP3, CDK19, MRGPRX4, PANK1, RXFP3, INCENP, COLEC11, DAPP1, SLC2A13, NIT2, CBX5, REL, KLHL13, ABCA13, HPCA, GPN2, LRRN4, EML1, KDM2B, FAM81A, TNFRSF1A, MARCHF7, KREMEN2, DLC1, CLDN9, PTP4A1, TRERF1, ARHGAP19, FAM161B, HERC5, PIK3R5, NPL, IRS2, KCTD3, ATG16L1, C19orf38, SPRED2, E2F1, CALCA, KIAA1671, CDC42SE1, PBX3, IRF8, SIX6, SMTNL2, WDR4, NEK10, LYPD1, RARB, DNAJC24, H2AC20, LRRC47, MTHFD2, LRRC17, EFCAB7, XAF1, LINGO3, DCBLD2, RRM2, ETV4, SDR42E1, TRIM59, FCF1, SCG3, SASS6, CRY1, SLC24A4, CHST9, C16orf96, AK5, BUB1, MIS12, AQP11, PPP2R2A, SNX22, URB1, AOX1, AHI1, NFKBIA, TICRR, WIPI1, MC5R, PRPS1, KTI12, BHLHE40, VIPR1, NDUFA5, CLEC2D, IRF1, CDC25A, TCEA3, TLR2, IL7R, USP31, DOCK7, BTN3A3, MSH2, ANP32A, PITPNB, PNPT1, SERPINB10, NFKB2, WDR45B, SBSPON, APCS, DAO, PTGFR, SWI5, MARCKSL1, SDAD1, MOB1B, CERCAM, METTL25B, NUDT8, AHSA1, SGCE, KIAA1958, ALPK1, CD84, IHO1, MECR, SEC11A, OTUD4, RAD54B, RGN, INSC, TRIM27, FMN1, SLC36A1, UMODL1, SAMD8, KANK4, IFTAP, MCOLN3, IFNAR1, OSBPL3, RAD51, EDNRB, HEATR3, HELZ2, PPARD, SUMO1, SYTL4, CAV1, ETV1, ANGPTL7, NUP42, STMN1, MYO5A, OSBPL1A, HNRNPD, SQOR, SNRPD1, NCF4, REP15, SLC16A14, POSTN, CEP95, MTUS1, PTPRJ, BLK, RASSF6, SLC4A4, CORIN, ZNF707, PLPP3, SELENOS, LIMK2, CSF2RB, EFCAB6, BIRC6, MARVELD3, TMEM140, CFAP45, ACKR2, ATP8B4, FAAP20, B3GAT2, APOL2, ZNF189, KIF24, LAMA1, TECPR1, CCDC86, TMBIM1, ADGRE3, ITGB7, VAV3, SLAMF8, SLC30A7, RAB7B, EFHD2, PRELP, LTV1, DUSP14, TMEM108, NCOA4, MLPH, SGK2, IFI35, PSMD12, ASPA, MUC5AC, ALDOB, YOD1, PSTPIP2, SMIM15, EYA3, RNF213, CASP14, SPATS2L, MFAP3L, THYN1, CCND2, TAF12, PIM3, TCF7L2, PLPBP, BID, BORA, JAM2, PDZD2, ZNF469, CST7, TMEM35A, PRR11, ANKRD29, ALS2CL, F2RL1, ALKBH1, PPP2R2B, LIPG, TBX3, NDUFAF6, NHS, TBX20, EEF2K, ABHD3, BATF, COMMD9, SLC9A9, ADGRA3, DZANK1, FXYD6, POLQ, SH3PXD2A, SLC15A2, RAB3C, C21orf58, RDH10, RAMAC, YEATS4, GAB2, STAG2, PPARGC1A, CPA3, FADS6, CEP128, GSDME, GALR1, PSMD1, MYOM3, KCTD20, KMO, FAM168A, LHFPL2, JRK, RPL3L, PSMD11, PI3, FAM47E, DCLRE1A, NOA1, DIP2C, PERM1, SUCNR1, FMO1, GAREM1, MMP9, NAV3, STEAP4, TCP11L2, CAT, CHIA, CHAF1A, CFH, CLCF1, RBM44, ITGA9, FGD5, TPTE2, MON1A, NDST4, SSU72, CASP1, MOB3A, AREL1, SUPV3L1, COL17A1, PLP1, GALNT14, TSLIG3A, IL1RAP, CLPTM1, ARHGAP15, STARD10, NOG, DOCK9, P2RX1, TNFSF11, HDIP1, PML, EIF2B1, SEM1, EFR3B, PCK1, SPOUT1, MAT2A, ZNF410, HSPA8, EOLA1, ARHGEF9, PTPN3, UCK1, WDR88, TBC1D16, EIF5A2, SMARCD3, SFTPD, ADAMTS3, SCO1, JDP2, SDE2, PLEKHM1, NAALADL2, GPD1L, CFAP92, PMPCA, EPB41L5, NAA15, GLYCTK, TXNRD1, FGF19, DBF4B, IL1R2, PLA2G4F, AFAP1, ZNF316, MTG2, USP13, MAK16, FANCB, GCK, RBM19, CYP2J2, ANKH, CCL4, ELP4, CORO2B, TIMM17A, MMP1, CXCR2, SRPX2, E2F8, LYPLAL1, PPIH, AADAT, MALT1, GID4, SDC4, STAP2, PIP4K2C, LRRC75A, SESN1, EPCIP, GSAP, E2F7, CRIM1, CRLF3, TWF2, TMEM168, CRYBG1, TIPARP, SH3KBP1, SLC35E1, SLC6A15, AOPEP, GPC5, BLM, ABLIM2, LGALSL, TNFRSF6B, CCN1, NTHL1, RIN1, FN3K, ABCG5, TUBA1C, AMOT, FRMPD4, EIF4G2, FNDC1, TSPAN13, MTMR11, COL4A6, CA8, ATP2C2, ADAM12, CSF3R, NRP2, LAYN, BRD3OS, DNAJA3, ISLR, PIMREG, LDB2, ERP29, IL1R1, POLG2, CDKL1, NECAP1, NGEF, SNX10, SUV39H2, ZNF423, HIGD1C, SLC39A14, ANXA4, ZBED1, OR52E8, EAF2, BMPER, ARHGAP8, PIGR, SH3BP1, HLA-E, CDK14, PRF1, RAMP2, CYSLTR1, ZMIZ1, CYCS, TRIM10, SLC2A2, ZNF831, TRIM56, ERG28, TLE2, TCF7L1, TESK2, PERP, SHLD2, ZNF704, CD69, TMSB4X, THNSL1, ERV3-1, EPB41L4B, SNAI2, FAS, PARD6B, CAND1, KCTD1, CD274, SYNJ2, LONP1, IFNLR1, TNFSF8, CDH11, PTRH2, ZC4H2, STS, TGFBR2, DCN, C7, CHST10, ZNF398, SGO2, PPP1R9A, RASGRP1, STK40, DCK, ADGRA2, SLC25A15, DTL, MOSPD2, GTF3A, SRC, PAK1, DCPH1, NUP50, PLAC9, PPM1H, TAPBP, ACTL6B, NACC1, PGAP6, CDH4, SAMD4A, UPF1, FOXO1, GPR17, FMNL2, VCAN, RBM43, PCDH18, ZGRF1, PPBP, STON1, RND2, AFG2A, TMEM119, PIP5K1B, XPNPEP3, NOX1, ILDR1, LIMCH1, HIBADH, SLC26A4, SMAP1, PPDPFL, RGS4, TMEM14A, SEMA4A, ZFAND6, HSPA12A, NDC80, MALRD1, TNIP1, NSUN3, C5AR1, LCP1, DNAJC15, STX5, ESR1, NCR3LG1, CHST11, GGPS1, BAZ1A, SLC41A2, ACVR1C, NOTUM, BCHE, NFKBIE, RHBDL2, SLC46A2, SERHL2, PIK3CA, RASA2, PZP, C1QB, GABRD, RFLNA, TAF4B, NME6, DNAJC10, HSPA13, CCDC102B, OSGIN2, ENDOU, RIC1, NMI, DST, AEBP2, PKP2, WWOX, SESN2, SLC5A3, FANCI, RCSD1, LTBP3, RND1, TNFSF10, TIMM44, H1-10, IGFBP4, VAV1, RSPO3, FPGS, CLIC5, UNG, AGRN, RXYLT1, HAUS1, FAM20C, HIVEP2, TUFT1, NFE2L3, EDA2R, HEXB, SKAP1, KRT19, DCTN3, DYNC1I1, PRAF2, IQCB1, RFXANK, FETUB, FPR1, P2RX7, LIN7C, CENPS, CATSPER4, ZFYVE19, C21orf91, NFATC1, MVB12A, PPP1R15B, MCTP2, DTX1, TACC1, ADRM1, SAXO6, CGNL1, DHDDS, LTC4S, MATN2, DNAJC21, GHR, CXorf38, PPARA, MCM5, TTLL6, FTSJ3, NUP35, ZBTB38, ERI2, UQCRFS1, FBXO48, IRF3, NR2F1, HAPLN3, PLPP4, RRAD, KAZN, ZNF536, THADA, H6PD, SHANK3, HROB, TMEM68, NOC2L, ASAH2, PTPN2, TTPA, TBX22, CSAD, SORL1, VMO1, C10orf71, PTPN13, TRAM1, MTF1, PDGFC, CRTAP, HEY1, DESI1, MIA2, TOPBP1, ZNF385B, SLC17A2, RAB32, SESN3, ADCY8, TMEM61, SPTBN2, PPP3CA, LMO7, NHLRC3, THUMPD1, DIMT1, LARS1, RNF114, PTGS1, NANOG, KLF10, CCNY, RANBP1, TOR3A, U2AF1, EXOC6, PIK3AP1, ARRDC2, PTAFR, ITGA7, AKAP12, TVP23A, SYTL3, GPR137C, ORAI2, BHMT, TLN2, CRAT, C3orf38, TNFRSF12A, CYB5R3, MPDZ, RNF215, FBLN1, PRDM1, SLC6A6, PLK1, GRAP2, SLC71A2, PPAN, L3MBTL3, TYMS, RAB20, USP4, MARS2, ZMYM6, ANAPC5, FGGY, NEIL3, LRRC59, TMCC3, KCNE2, TMX2, AGAP1, SERPINB6, PPM1L, NFYA, SLC1A3, PLOD2, MXD1, STOM, ARHGEF11, C9orf152, CNR1, G6PC1, RUNX2, SLC25A27, RANGAP1, DDX49, RRP15, CCT6A, PPP1R35, SATB1, GALNT16, ARHGAP20, XKR9, HIPK2, ATP2B2, SYNE1, CDKN2C, APOLD1, DNAJB14, SCP2, BMPR1B, ABCA4, RBPJL, SPARC, GJD2, MAMDC2, CTBS, SCARB1, COBLL1, ASAP3, URGCP, SSPN, PDE4B, DDIT3, ALYREF, TFIP11, IGFALS, GAS2L1, LANCL1, AGMO, SDCBP2, BCL3, PFDN2, ATP1A1, XPOT, OPN4, NAGPA, GJB7, NPAS2, NDNF, ZNF2, SLC16A3, CFD, TMEM216, IRGC, MID1, DCUN1D5, TMEM11, GTF2H3, MOB3C, CKAP2L, FGFRL1, SAMD10, GCGR, USP14, FLRT2, CDCA7, IFIT5, LIPH, CLMN, SLC16A7, KCNK3, PIM1, IMPG2, CALHM6, NFX1, ENPP2, CYP4V2, ACBD5, EDRF1, HHAT, NRAP, GLB1, ITGA4, ETV6, MCF2, ATRN, DNAJA4, PPP4R4, COQ10B, EBI3, DENND1A, GPAT3, DYNLRB1, NUF2, KIF26B, RIC8A, BRIX1, TMEM272, LRRC70, TASL, OAS3, HSPB6, HYAL2, HSD17B4, FCN1, GALNT11, IFT25, AQP6, SRSF3, THSD7A, SLC7A10, CLSPN, LYG2, ZNF653, SPHK1, CAMSAP3, ARFGEF3, PDSS1, MEIG1, RTP3, TDRD6, BTG1, MAP4K4, KNTC1, TRIB1, GALNTL6, PLA2G15, KRIT1, C2CD2, SLC25A30, NLRP3, KLB, TCP1, CXCL8, GTPBP4, MIS18BP1, WASL, TWNK, PLA2R1, TCAF2, TMEM192, ITPKA, NEGR1, SAAL1, PODN, ANKRD22, XYLB, B3GLCT, DSEL, PIP4K2B, FMO2, NAPB, C19orf44, PXDN, CLEC4D, OCLN, TPCN2, CDV3, SERPIND1, EIF2AK2, AFAP1L2, ANXA13, NUAK2, ANKMY1, INPP4B, ABCG8, CEP76, RAB1A, TMEM131L, NCAM1, AKIRIN2, SLC13A2, SYT15, NCBP1, AZIN1, SF3B5, TNFRSF9, CMKLR1, KNL1, LY75, KLRF2, PCDH7, SOST, ZMYND19, DDX10, FANCC, EIF4A1, KCNAB1, OR52P1, RAB11FIP5, PDGFRL, ARRDC3, CLMB, CCN3, PTPRR, IMPACT, BARD1, ESCO2, SEMA5A, SUV39H1, TMEM200A, NSUN2, SYNCRIP, NSFL1C, AKAP1, OPHN1, C6orf136, BMP3, DHRS3, GLUL, COPZ2, S100A12, SNTG1, NCBP3, ATG10, TSHZ3, SMARCA1, RAD54L, ARSD, PDZK1IP1, LGALS12, CPSF3, TIE1, NOLC1, UBE2E3, HAGHL, ZPR1, MEI4, NPR3, PITPNA, STUM, ABLIM3, ADGRL4, MMS22L, SMAP2, AK3, AHNAK2, MISP, REEP6, ESR2, BCL10, ATG13, CEMIP2, SRGAP1, RANBP2, RPE65, AIPL1, TMEM50B, SPRY4, PIK3R3, SNTB2, PPTC7, FOSL2, CLDN3, ACACB, DNAJC12, AEN, SH3TC1, MXRA8, PGGHG, SORD, PSME4, PDE12, CD163, CSRNP3, CDKN1A, DRG2, SALL1, TRIM7, MEF2C, PTP4A2, VAV2, P2RY10, DPYSL2, HEMK1, AKR1D1, SHPRH, HS3ST3A1, FOXP2, ITGA1, IDNK, ARPP19, FILIP1, COL6A6, ARHGAP28, SERPINF2
